Paper: PMC8523548
Source: Rummagene, which extracts columns of genes from supplementary tables. Genes are given as human symbols even where the study used another organism, and not in the table's order.

Column: 41419_2021_Article_4259.nxml--Gene_name
Caption: KNL1 knockdown decreased the proliferation and clonogenic ability of GBM cell line [65] (Table **2**)  Summary of the molecular action of KNL1, ASPM, CENPE, CITK, and KIF14 on microtubules and their antineoplastic effect on HGBTKNL1ASPMCENPECITKIF14
Genes (5): ASPM CENPE CIT KIF14 KNL1
